Paper: PMC11879597
Gene lists read by software from the paper's tables and supplementary files (Rummagene). Names were converted to human gene symbols, whatever the organism studied; row order is not kept.

Column: mmc1.pdf-5-Unnamed_0
Genes (6): CDX2, HOXB8, IRX1, OTX2, PAX1, YWHAZ

Column: mmc3.xlsx-AFG-enriched_genes-gene
Genes (205): ACSL3, ADAM28, ADAMTS5, ADSS2, AGL, AK4, ALCAM, AMOTL2, ANKRD1, ANKRD6, ANLN, ANXA3, AP1M2, AP2M1, APCDD1, APLP2, ARID3B, ARL4C, ARL6IP1, B3GNT2, BEX5, BNIP3, BSG, BST2, BTG1, CADPS2, CALD1, CALM2, CAMK2N1, CCN1, CCPG1, CDC42EP3, CELF2, CEMIP2, CKB, CLDN10, CLDN3, CLDN4, CNN3, COL2A1, COLEC12, CST1, CTSV, CXCR4, CYP26A1, CYP26C1, DAAM1, DCAF8, DDIT4L, DIAPH1, DIAPH3, DLK1, DMBX1, DPP6, DYRK2, E2F5, EDNRA, EDNRB, EFNB2, EHBP1, ENO2, ENO3, EPB41L2, EPSTI1, ERMP1, EYA1, FABP7, FAM241A, FARP1, FERMT2, FMO4, FOXA2, FOXG1, FXYD6, FZD2, FZD5, GALNT14, GALNT7, GJA1, GLI3, GNB3, GPC3, GRAMD1B, H1-0, H1-10, HAPLN3, HES4, HIF1A, HLA-B, HMCN1, HMGB2, IGSF21, IRX1, IRX3, IRX5, ISL1, JAG1, JDP2, KCNJ2, KHDRBS3, KITLG, KLHL7, KRT19, LARP7, LBH, LDHA, LIFR, LPGAT1, LRATD2, LRRCC1, LY6E, MAGED2, MAPK10, MDH2, MEIS2, MFGE8, MGST1, MID1, MSMO1, MYL9, MYSM1, NECAB1, NR2F2, NRN1L, NRP2, NT5DC1, NUDT4, OTOGL, OTX1, OTX2, P4HA1, PALM2AKAP2, PAQR9, PAX1, PCDH7, PCDH8, PCOLCE2, PDLIM7, PERP, PFKP, PGK1, PHC2, PHGDH, PITX2, PKDCC, PKIB, PPIP5K2, PRDM1, PRDX6, PRRC2C, PTPN13, RAB10, RAB17, RFLNA, ROBO1, RSPRY1, S100A13, S100A14, S100A16, SALL4, SCN7A, SDC4, SERPINF1, SERPINI1, SHISA2, SIX3, SLC16A1, SLC25A29, SLC2A3, SMAGP, SMIM14, SMPDL3A, SOCS2, SOD3, SOX11, SOX15, STOM, SYDE2, TAX1BP1, TCF7L1, TCF7L2, TFF3, TMED9, TMEM141, TMEM88, TNC, TNNT1, TPI1, TPM1, TSTD1, TUBA1A, TULP4, TYRO3, UBXN4, UGT3A1, UNC119, UNC5D, USP13, UTRN, VEGFA, VGLL2, WFDC2, WSB1, ZFP42, ZNF608

Column: mmc3.xlsx-MHG-enriched_genes-gene
Genes (211): ABRACL, ADGRL3, APELA, APOA2, ARHGAP29, ARL4A, AXIN2, B3GALNT2, BAX, BDNF, BMP7, BZW1, CADM1, CALR, CASP6, CCDC85B, CCND1, CD320, CD74, CD99, CDCA7L, CDH7, CDK2AP1, CDK4, CDX2, CENPX, CGNL1, CLCN5, CLIC1, COL1A2, COTL1, CRIP1, CST3, CTDSPL, CXXC5, CYBA, DACH1, DIO2, DKK1, DLG1, DSC2, DSG2, DSP, DUSP6, DUT, ECHDC1, EEF1D, EIF5A, EML4, ENPP1, ENY2, ETV4, ETV5, FABP5, FADS1, FADS2, FAM184A, FBLIM1, FBLN1, FBLN2, FBN2, FGF17, FILIP1L, FN1, FRAS1, FREM2, FSCN1, GASK1B, GDNF, GTF3A, GYPC, H2AJ, H4C3, HEBP2, HELLS, HINT1, HMGA2, HMGN2, HMGN3, HOXB3, HOXB6, HOXB8, HOXB9, HOXC8, HSPE1, ID1, ID2, ID3, ID4, IFI16, IGDCC3, IGFBP2, IGFBP4, IL17RD, IRF2BP2, ITM2C, ITPRID2, KLF5, KPNB1, KRT18, LAMC1, LAPTM4B, LEF1, LHX1, LIX1, LRPAP1, LY6G6D, LYPD6B, MACROH2A1, MARCKSL1, MCM7, MCOLN3, MEST, MLEC, MLLT3, MMP2, MNX1, MPC2, MPZL1, MRS2, MSX1, MSX2, MT-CO3, MT-ND1, MT-ND2, MTIF3, NAA30, NCOA4, NDUFAF8, NDUFB2, NENF, NKD1, NME1, NOP10, NUCLEOLIN, PARK7, PAX2, PCDH9, PCLAF, PCNA, PDIA4, PEG10, PFN1, PHPT1, PLAGL1, PODXL, PON2, PPIB, PPP1CA, PRICKLE1, PRTG, PTK7, PTN, PXDN, RANBP1, RESF1, RGS4, RIPPLY3, RNASE1, RPS26, RPS27L, S100A11, S100A4, SALL1, SAT1, SCD, SCG5, SDF2L1, SEMA6A, SERPINH1, SEZ6L, SIVA1, SLC25A13, SLC7A11, SLIT2, SNRPD1, SNRPF, SNRPG, SOX4, SP5, SPRY1, SPRY2, SPTSSB, SSR4, SSTR2, STRA6, STXBP6, SYT1, TBX3, TCF4, TGIF1, TIMM8B, TLE4, TMA7, TMEM123, TMEM144, TMEM97, TNRC6C, TOMM5, TSPAN6, TXNDC17, UCP2, UGT8, URAD, VCAN, VIM, WNT5B, YAP1, ZBTB16, ZFP36L2, ZNF503

Column: mmc3.xlsx-Unknown-enriched_genes-gene
Genes (444): ACOT7, ACTN1, ACTN4, ADISSP, ADM, AFG3L2, AKAP12, AKR1A1, ALPL, ANXA1, ANXA5, AP1S2, APRT, ARL2, ASCC3, ASS1, ATCAY, ATF3, ATP1A2, ATP1B3, ATP5MC1, ATP5MC3, ATP6V1D, AXL, B2M, BAG2, BBC3, BBS9, BCAT1, BCL11A, BLVRB, BOLA3, BRI3, BST2, BTG3, C1QBP, CA11, CAMLG, CAPG, CAV1, CAVIN1, CCDC85B, CCNB1IP1, CCND1, CCND2, CCNG1, CD44, CD9, CDKN1A, CEBPB, CEBPZ, CERS4, CHCHD10, CHCHD2, CHCHD3, CHPT1, CISD1, CKS1B, CLMB, CLU, CNIH4, CNN1, COBL, COL1A1, COL1A2, COPRS, COTL1, COX4I1, COX5A, COX5B, COX6A1, COX6B1, COX6C, COX7A2L, COX7B, CRABP1, CRIPTO, CRTAP, CTSC, CXCL12, CXCL14, CYCS, CYP2S1, CYSTM1, DCLK1, DDB2, DDIT4, DDX21, DIAPH2, DNASE2, DNMT3B, DOK5, DPP7, DPPA4, DRAXIN, DSCC1, DTNA, DUSP5, ECI1, EEF1A1, EEF1A2, EEF1B2, EEF2, EIF3K, EIF4EBP1, EIF5A, EMD, EMP3, ENO1, EPRS1, ESD, ETV4, EXOSC7, EZR, F2RL1, FABP3, FAM162A, FAM174C, FBXO2, FDXR, FGF2, FGFBP3, FGFR1, FHL3, FJX1, FKBP4, FLNC, FNDC10, FOSL1, FOXB1, FOXH1, FST, FTL, FXYD1, FXYD5, FXYD7, GABRB3, GADD45A, GAL, GDF15, GFPT2, GGCT, GLIPR1L1, GLRX3, GNPDA1, GOT1, GPI, GPM6B, GPR143, GPRC5B, GSTO1, GULP1, HADHA, HAGHL, HCFC1R1, HEBP1, HEXB, HK1, HLA-A, HMGA1, HPRT1, HRK, HSPA9, HSPD1, HSPE1, IARS1, IER3, IFI30, IFITM1, IFITM3, IGFBP2, IMP4, IMPDH2, IRX2, ISCA1, ISOC2, ITGA6, ITM2B, JUN, JUND, KCMF1, KIF1A, KIF5C, L1TD1, LARS1, LGALS1, LGALS3, LIMCH1, LITAF, LMNA, LRPPRC, LRRC75A, LRRC8A, LTA4H, LYN, LYPLA1, M6PR, MACROD1, MAD2L2, MAP1B, MAP2, MCRIP2, METRN, MID1IP1, MMP23B, MPV17, MRGPRF, MRPL12, MRPL34, MRPL4, MRPS12, MRPS2, MT-CO2, MT1E, MT1F, MT1X, MT2A, MTHFD1L, MTHFD2, MYH9, MYL9, MZT2A, NACA, NARS1, NDUFA1, NDUFAF4, NDUFB9, NDUFS5, NDUFS6, NDUFS7, NDUFS8, NDUFV1, NEFL, NES, NME1, NME2, NME4, NMRK2, NMU, NPC2, NPM1, NQO1, NQO2, NTPCR, NTS, NUDT5, OAT, OCIAD2, OLFM2, PABPC1, PAK1IP1, PAM16, PARP1, PDGFA, PDHA1, PDLIM1, PDLIM2, PGM1, PGPEP1, PHGDH, PHLDA1, PHLDA2, PHLDA3, PHYH, PIM1, PIM3, PIP4P2, PLAAT3, PLAU, PLTP, PMAIP1, PMEL, PODXL, POLR1D, POLR3G, POU3F1, POU5F1, PPA1, PPAT, PPIC, PPM1B, PPP1R14A, PPP1R14B, PRDX1, PRNP, PROCR, PSMB10, PSMB8, PSME1, PSMG4, PTAR1, PTMA, PTPRZ1, PYCARD, PYCR1, RAB13, RAB20, RAB32, RAB34, RABGAP1L, RABGGTB, RACK1, RARRES2, RBPMS, RBPMS2, RGS10, RIPOR2, RNF187, RPF2, RPL10, RPL12, RPL13, RPL14, RPL17, RPL22L1, RPL23, RPL23A, RPL24, RPL26, RPL27, RPL3, RPL36A, RPL39, RPL39L, RPL4, RPL5, RPLP1, RPP25, RPS12, RPS16, RPS17, RPS18, RPS2, RPS23, RPS24, RPS25, RPS27L, RPS3, RPS4Y1, RPS5, RPS6, RPS9, RRAS, RRAS2, RRM2B, RSL1D1, RTN4, S100A10, SACS, SAT2, SCG3, SDHB, SDHD, SEPHS1, SERPINB9, SERPINE1, SERPINE2, SFN, SFRP1, SFRP2, SFXN4, SHMT2, SLC16A1, SLC1A5, SLC25A4, SLC25A5, SLC25A6, SLC2A1, SLC3A2, SLC4A7, SLFN12, SLIRP, SMS, SNCG, SNRPN, SNX3, SOCS1, SORBS2, SOX2, SP5, SPATS2L, SQSTM1, SRM, STAT3, STC2, STX3, SUCLG1, TAGLN, TCEA1, THSD7A, THY1, TKT, TMEM132B, TMEM147, TMEM64, TMSB4X, TNFRSF10B, TNFRSF12A, TOMM20, TOMM40, TPM1, TRIAP1, TRIM22, TRIM24, TRIP6, TRNP1, TSPO, TTYH1, TUBA1C, TUBA4A, TUBB2A, TUBB2B, TUBB6, TUNAR, TWIST1, TXN, TXNRD2, TYMS, UGP2, UPP1, UQCRFS1, UQCRH, USP44, USP9X, UTF1, UTP18, VASH2, VAT1, VCL, VDAC1, VDAC2, VGF, VIM, VRTN, WARS1, WEE1, YARS1, YBX3, ZFP36L1, ZIC2, ZIC3, ZNF706, ZSCAN10, ZYX
